Paper: PMC5121054
Source: Rummagene, which extracts columns of genes from supplementary tables. Genes are given as human symbols even where the study used another organism, and not in the table's order.

Column: v1.xml-Table_1-Gene
Genes (6): IL6, GAPDH, CCL2, IL18, NLRP3, CASP1

Column: v1.xml-Table_2-Gene_expression
Genes (5): CASP1, IL6, NLRP3, CCL2, IL18
